Paper: PMC3833206
Source: Rummagene, which extracts columns of genes from supplementary tables. Genes are given as human symbols even where the study used another organism, and not in the table's order.

Column: bjc2013607a.nxml--Unnamed_0
Caption: result, 16 candidate genes were identified as miR-29s targets in the focal adhesion pathway (**Table 1**)  Candidate target genes for miR-29s in focal adhesion pathwayGene symbolLAMC2COL4A6COL4A1ITGA6COL11A1COL5A2COL4A2COL1A2COL6A3COL5A1COL3A1COL4A5COL5A3THBS2CAV2CDC42
Genes (16): COL4A5, COL5A2, COL1A2, COL4A6, COL4A1, CAV2, COL5A3, COL3A1, COL11A1, COL4A2, COL5A1, THBS2, ITGA6, LAMC2, COL6A3, CDC42

Column: bjc2013607x2.xls-Supplementary_table_4-Supplementary_table_4
Caption: Click here for additional data file
Genes (58): COL4A2, MAPK10, PIK3R1, RASGRF1, LAMC2, COL2A1, SHC3, COL6A1, PIK3R3, COL5A2, COL6A2, CAV2, PDGFD, CRKL, THBS1, COL4A6, THBS2, AKT2, VCL, PIP5K1C, ITGA11, VEGFA, GSK3B, ITGB1, COL5A3, IGF1R, LAMC3, CCND2, COL6A6, CDC42, PDGFRA, PDGFRB, COL4A4, LAMA2, ARHGAP5, COL4A1, PIK3R5, PTEN, PDGFB, LAMC1, COL6A3, COL5A1, RAPGEF1, COL1A1, BCL2, COL4A5, ITGA6, TLN2, COL1A2, ITGA2, PARVA, COL11A1, IGF1, PDGFC, COL3A1, AKT3, PRKCB, BIRC2
